Paper: PMC7728166
Source: Rummagene, which extracts columns of genes from supplementary tables. Genes are given as human symbols even where the study used another organism, and not in the table's order.

Column: v1.xml-Table_III-Gene
Genes (24): CD81, HLA-DRA, LGALS3, MRC1, S100A8, CXCL3, LAMP1, IL1RN, HLA-A, CCL3L1, CCL4, HLA-B, CTSS, HLA-DRB3, CD44, CD74, CD14, CCL3, CXCL5, MARCO, SH2D1B, CCL18, CXCL8, CXCL2

Column: v1.xml-Table_IV-Gene_Name_EPIC_cg_ID
Genes (6): HLA-B, HLA-DRA, CFB, HLA-A, HLA-DRB3, HLA-DMB
